Paper: PMC9884089
Gene lists read by software from the paper's tables and supplementary files (Rummagene). Names were converted to human gene symbols, whatever the organism studied; row order is not kept.

Column: jm2c01460.nxml--Unnamed_0
Caption: We therefore decided to profile them against a large panel of enzymatically active PARPs (**Table 4**)  Profile of the Selected Compounds against the PARP Enzymes, IC50 (pIC50 ± SEM, n = 3), where Mono-ARTs PARP7-PARP16 are Measured Using a Proximity-Enhanced Assay,47 Potency of the Compounds in Rescuing Cells from PARP10 Overexpression along with 95% Confidence Interval for the EC50, and ADME ProfilingProfiling of PARP and TNKS EnzymesPARP1PARP2PARP3PARP4TNKS1TNKS2PARP6PARP7PARP10PARP11PARP12PARP14PARP15PARP16Activity in Cellular ContextPARP10 rescue EC50Pharmacokinetic Profilewater solubility μg/mL (log s)GI Papp × 10–6 cm/s(RM %)BBB Papp × 10–6 cm/s(RM %)cmetabolic stablity %stab in human plasma (h)stab. in MeOH (h)stab in PBS pH 7.4 (h)
Genes (14): TNKS TNKS2 PARP15 PARP1 PARP12 PARP4 PARP2 PARP3 PARP6 TIPARP PARP10 PARP11 PARP16 PARP14
